Paper: PMC10352362
Source: Rummagene, which extracts columns of genes from supplementary tables. Genes are given as human symbols even where the study used another organism, and not in the table's order.

Column: 41467_2023_39953_MOESM1_ESM.pdf-3-Unnamed_2
Caption: Qian18. We clustered all three datasets and assigned the main cell type identities (Fig. **1a**)  Supplementary Information
Genes (8): CD38 CXCL5 CXCL8 ICAM1 IL6 MMP1 MMP3 TNFSF10
